Paper: PMC12852217
Gene lists read by software from the paper's tables and supplementary files (Rummagene). Names were converted to human gene symbols, whatever the organism studied; row order is not kept.

Column: 467_2025_Article_7018.nxml-Table_2-Gene_mutation
Genes (15): AGXT, ALPL, ATP6V0A4, CDC73, CLDN16, CLDN19, CTNS, CYP24A1, HPRT1, KCNJ1, MOCS1, SLC12A1, SLC26A1, SLC2A2, SLC34A1

Column: 467_2025_Article_7018.nxml-Table_3-Gene_mutation
Genes (17): ABCB4, AIRE, ARID1B, CFHR5, CYP21A2, CYP27B1, CYP7B1, DCLRE1C, HSD11B2, KCNJ11, MRPL44, MTM1, PHEX, POLG, PTEN, SLC26A3, STXBP2

Column: 467_2025_Article_7018.nxml-Table_6-Molecular_test
Genes (8): AGXT, ARID1B, CLDN16, KCNJ1, KCNJ11, SLC12A1, SLC26A1, SLC2A2
